Paper: PMC9373167
Gene lists read by software from the paper's tables and supplementary files (Rummagene). Names were converted to human gene symbols, whatever the organism studied; row order is not kept.

Column: sj-xlsx-8-bbi-10.1177_11779322221115548.xlsx-Sheet1-Supplementary_table_3_192_ferroptosis-related_genes_from_the_FerrDb_database
Caption: sj-xlsx-8-bbi-10.1177_11779322221115548 – Supplemental material for Comprehensive Analysis of the Significance of Ferroptosis-Related Genes in the Prognosis and Immunotherapy of Oral Squamous Cell Carcinoma  Click here for additional data file
Genes (181): ABCC1, ACO1, ACSF2, ACSL4, ACVR1B, AGPAT3, ALB, ALOX12, ALOX12B, ALOX15, ALOX15B, ALOX5, ALOXE3, ANGPTL7, ANO6, ARRDC3, ASNS, ATF3, ATF4, ATG13, ATG16L1, ATG3, ATG4D, ATG5, ATG7, ATM, ATP5MC3, ATP6V1G2, AURKA, BACH1, BAP1, BECN1, BID, BNIP3, CAPG, CARS1, CBS, CDKN2A, CDO1, CEBPG, CHAC1, CS, CYBB, DDIT3, DDIT4, DNAJB6, DPP4, DRD4, DRD5, DUOX1, DUOX2, DUSP1, EGFR, EGLN2, EIF2AK4, EIF2S1, ELAVL1, EMC2, EPAS1, FBXW7, FLT3, FTH1, FTL, G6PD, GABARAPL1, GABARAPL2, GABPB1, GDF15, GLS2, GOT1, GPT2, GPX2, GPX4, HBA1, HERPUD1, HIC1, HIF1A, HILPDA, HMGB1, HMOX1, HNF4A, HRAS, HSD17B11, IDH1, IFNG, IREB2, JDP2, KEAP1, KLHL24, KRAS, LONP1, LPCAT3, LPIN1, LURAP1L, MAFG, MAP1LC3A, MAP3K5, MAPK1, MAPK14, MAPK3, MAPK8, MAPK9, MIOX, MT3, MTDH, MYB, NCF2, NCOA4, NGB, NNMT, NOS2, NOX1, NOX3, NOX4, NOX5, NRAS, OXSR1, PANX1, PCK2, PEBP1, PGD, PHKG2, PIK3CA, PLIN4, PRDX1, PRKAA1, PRKAA2, PSAT1, PTGS2, RGS4, RIPK1, RPL8, RRM2, SAT1, SCP2, SELENOS, SESN2, SETD1B, SIRT1, SLC1A4, SLC1A5, SLC2A1, SLC2A12, SLC2A14, SLC2A3, SLC2A6, SLC2A8, SLC38A1, SLC3A2, SLC7A11, SLC7A5, SNX4, SOCS1, SRXN1, STMN1, TF, TFR2, TFRC, TGFBR1, TLR4, TNFAIP3, TP53, TRIB3, TSC22D3, TUBE1, TXNIP, TXNRD1, UBC, ULK1, ULK2, VDAC2, VEGFA, VLDLR, WIPI1, WIPI2, XBP1, YWHAE, YY1AP1, ZEB1, ZFP69B, ZNF419

Column: sj-xlsx-9-bbi-10.1177_11779322221115548.xlsx-intersectGenes_Exp-Unnamed_1; sj-xlsx-10-bbi-10.1177_11779322221115548.xlsx-uniCox-id; sj-xlsx-10-bbi-10.1177_11779322221115548.xlsx-Sheet1-Supplementary_table_5_Univariate_Cox_Regression_of_prognostic_related_genes_for_OS
Caption: sj-xlsx-9-bbi-10.1177_11779322221115548 – Supplemental material for Comprehensive Analysis of the Significance of Ferroptosis-Related Genes in the Prognosis and Immunotherapy of Oral Squamous Cell Carcinoma  Click here for additional data file
Genes (102): ABCC1, ACO1, ACSF2, ACSL4, ACVR1B, AGPAT3, ALB, ALOX12, ALOX12B, ALOX15, ALOX15B, ALOX5, ALOXE3, ANGPTL7, ANO6, ARRDC3, ASNS, ATF3, ATF4, ATG13, ATG16L1, ATG3, ATG4D, ATG5, ATG7, ATM, ATP5MC3, ATP6V1G2, AURKA, BACH1, BAP1, BECN1, BID, BNIP3, CAPG, CBS, CDKN2A, CDO1, CEBPG, CHAC1, CS, CYBB, DDIT3, DDIT4, DNAJB6, DPP4, DRD4, DRD5, DUOX1, DUOX2, DUSP1, EGFR, EGLN2, EIF2AK4, EIF2S1, ELAVL1, EMC2, EPAS1, FBXW7, FLT3, FTH1, FTL, G6PD, GABARAPL1, GABARAPL2, GABPB1, GDF15, GLS2, GOT1, GPT2, GPX2, GPX4, HBA1, HERPUD1, HIC1, HIF1A, HILPDA, HMGB1, HMOX1, HNF4A, HRAS, HSD17B11, IDH1, IFNG, IREB2, JDP2, KEAP1, KLHL24, KRAS, LONP1, LPCAT3, LPIN1, LURAP1L, MAFG, MAP1LC3A, MAP3K5, MAPK1, MAPK14, MAPK3, MAPK8, MAPK9, MIOX
